Paper: PMC13446901 (part 1 of 2)
Gene lists read by software from the paper's tables and supplementary files (Rummagene). Names were converted to human gene symbols, whatever the organism studied; row order is not kept.

Column: elife-111508-supp5.xlsx-Randomized_Comparison_-_cCRE-LIST_1_n_1451
Genes (1129): ABCA13 ABCD2 ABCD3 ABCG2 ABHD12 ABLIM1 ACOT6 ACOX3 ACP7 ACSBG2 ADCY4 ADGRF1 ADPRH AGAP3 AGAP5 AGBL3 AGER AGMAT AGMO AGPAT3 AGR2 AGTRAP AHCYL1 AHSP AIF1 AK2 AKAP7 AKR1C3 AKT1 ALG9 ALKBH4 ALOX12B ANHX ANK1 ANKHD1-EIF4EBP3 ANKRD1 ANKRD30B ANKZF1 ANLN ANO10 ANXA1 AP1M2 AP3S1 APLP2 APOBEC3B APOC3 APOL5 AQP10 AQP8 AQR ARC AREL1 ARF4 ARHGAP22 ARHGEF10 ARID1A ARID1B ARID4B ARL8A ARL9 ARMC5 ARPC3 ARRDC3 ASAP2 ASB14 ASB8 ASCC1 ASCL3 ASH1L ASH2L ASMTL ATAD3B ATF5 ATG4D ATP6V0A1 ATP6V0B ATP6V0E1 ATP8B1 ATXN7L2 AVP AVPR1B B3GAT3 B3GNT4 B4GALT2 B4GALT7 BACH1 BAIAP2 BAP1 BBLN BBS12 BCAR3 BCL10 BCL2 BCL2A1 BCL2L12 BCL7C BCO1 BCO2 BDNF BEST2 BEST3 BICD1 BICD2 BMPR1A BNIPL BOD1L2 BPIFA2 BRIP1 BST1 BTAF1 BTBD2 C18orf54 C19orf33 C19orf47 C1QB C1orf53 C20orf204 C5orf63 C7orf57 C9orf153 CA9 CACNB3 CACTIN CADPS2 CALD1 CAMK1 CAMK1G CARD18 CARNS1 CASP8AP2 CATSPER4 CBL CCDC14 CCDC192 CCDC27 CCDC32 CCDC71L CCDC83 CCDC92 CCL11 CCL4 CCM2L CCNL1 CCSAP CCSER1 CCT4 CD2 CD200 CD200R1L CD244 CD46 CDC42EP5 CDC42SE1 CDCA4 CDCP1 CDH26 CDK11B CDKN2D CDS1 CEACAM20 CEBPB CEBPD CELF1 CENATAC CEP15 CEP295 CEP57 CFAP141 CFAP144 CFAP300 CFAP69 CFAP95 CFHR4 CFL2 CFLAR CHCHD1 CHCHD6 CHD8 CHERP CHMP1A CHMP4B CHN1 CHURC1 CIMIP2A CIMIP2B CIMIP2C CIMIP4 CIMIP6 CLCA2 CLCNKB CLDN8 CLEC17A CLEC20A CLIC6 CLN6 CLOCK CLTA CNBD2 CNPY3 CNR1 COG3 COMMD7 COP1 COPE COPS7A COPS7B COX14 COX17 CPLX3 CPLX4 CPPED1 CPSF2 CRAT CREB1 CREB3L2 CREM CRIPT CRISP2 CRTC3 CRY2 CRYGA CSPG4 CSRNP3 CTNND2 CTRC CUX2 CXCL10 CYB5B CYB5R2 CYGB CYP24A1 CYP2C9 CYP4B1 CYP4F12 CYP4F3 CYP4V2 CYTIP DAD1 DAXX DAZ1 DCAF4L1 DCC DCDC2 DCP1A DDIAS DDX39A DDX52 DGAT1 DLD DLG4 DLGAP4 DLGAP5 DMAC1 DMAC2L DNAAF4 DNAI3 DNAJA4 DNAJC5 DOLK DPPA4 DRG2 DRICH1 DSEL DTHD1 DUSP22 DUX4 DYNAP DYNC1LI1 DYNC2LI1 DYNLT2B E2F1 E2F4 EBI3 ECHDC2 ECHDC3 ECM2 EDNRB EHBP1L1 EIF2B3 EIF4EBP1 EIF4EBP2 EIF5B ELK3 ELL ELL3 ELP1 EMX2 ENTPD5 ENTPD7 EPB41L2 EPCIP ERCC6 ERCC6L2 ERF ERICH2 ERO1A ERP29 ESS2 ETV5 EVA1C EVI2B EXD3 EXOC6 EZH2 F11 FAABTP FADS6 FAM111A FAM163A FAM177B FAM47E-STBD1 FANCD2OS FANK1 FAP FAXC FBXL19 FBXL20 FBXL5 FBXO8 FBXW11 FBXW7 FCER1A FCRL6 FDX1 FEM1C FEZF2 FHIT FHOD1 FILIP1 FKBP4 FLG2 FLT3LG FNDC10 FOCAD FOLR3 FOXD4L1 FOXL2NB FPR1 FPR2 FRA10AC1 FSCN1 FSCN3 FSTL1 FTL FUCA2 FUOM G3BP1 GABRB2 GAGE8 GAK GAL3ST4 GALM GALNT16 GAREM1 GATD1 GATM GBP3 GBP6 GCLC GDE1 GFM1 GFOD1 GFY GGPS1 GGTLC1 GIMAP5 GIMAP6 GIPC3 GLRX GLRX5 GLT6D1 GNAI1 GNAS GNPTG GOLGA6L10 GPBAR1 GPC5 GPIHBP1 GPNMB GPR15 GPR39 GPX7 GRAP2 GRINA GRM1 GRM5 GSDMB GSDME GSE1 GSG1L GTF2A1 GTF2H1 GTF3C5 GTSF1L GUK2 GYPC GZMH H2AC14 H2BC12 H3C11 H4C9 HADHA HAS3 HBG1 HCFC1R1 HELLS HELQ HEPHL1 HHLA1 HIGD1B HIKESHI HLA-DMB HLTF HMGCR HNRNPA3 HNRNPF HOXB8 HPS3 HS1BP3 HSD17B4 HSF1 HSFY2 HSP90AB1 HSPA8 HSPD1 HYOU1 ICE1 IFIH1 IFNA21 IFT54 IGFBP7 IHH IL10RA IL12RB1 IL1R2 IL1RN IL23A IL4I1 ING2 INPP5E INSM1 INSM2 IPO9 IQCF6 ISCU ITGB3BP ITGB7 ITIH2 ITIH3 ITPKC ITPRID2 JARID2 JRK JUP KALRN KATNAL1 KATNBL1 KBTBD12 KCNA2 KCNA7 KCNE3 KCNK1 KCNK6 KCNQ5 KCP KDM1A KIF23 KIF3B KIFC1 KITLG KLF3 KLHDC8B KLHL18 KLHL25 KLHL27 KLK3 KMT2E KMT5C KRT40 KRTAP10-4 KRTAP11-1 KRTAP13-2 KRTAP20-1 KRTAP22-1 KRTAP9-1 KRTAP9-2 KRTAP9-7 KSR2 LAMA1 LBR LCE3A LCNL1 LDLRAP1 LEAP2 LEFTY1 LGALS9C LGSN LHX2 LIME1 LIN54 LINGO3 LINS1 LIPC LLPH LMAN2 LMBR1L LMBRD1 LMTK3 LMX1B LNPEP LPAR6 LPIN2 LRBA LRIG3 LRP5 LRRC47 LRRC74B LRRFIP2 LSM10 LSMEM1 LSS LUC7L2 LUZP1 LYAR LZTS2 MAD1L1 MAFA MAK MAN2A2 MAP3K19 MAP3K2 MAP3K4 MAP4K5 MAPK12 MAPK3 MAPK6 MAPKAPK5 MARK2 MASP1 MAT2B MBD5 MBOAT1 MCAM MCAT MCM8 MDN1 MED10 MED22 MED29 METTL27 METTL4 MFSD12 MIA2 MICALL2 MICU2 MIF MILR1 MKRN1 MKS1 MLLT11 MMP13 MMP15 MMP21 MMRN2 MNS1 MPO MRGPRX2 MRPL57 MRTO4 MSMO1 MT1M MTSS2 MUC21 MVD MYCBP MYF5 MYH3 MYL1 MYL2 MYO15B MYO3B MYOM2 MZF1 NABP1 NAPA NARF NAT2 NAT8 NBPF10 NBPF4 NCALD NCAM1 NCOA1 NCR1 NDUFAF5 NDUFB2 NDUFB3 NDUFB4 NDUFS7 NECTIN2 NEK2 NEU2 NFE2 NGB NIPAL4 NKAIN2 NLRP3 NMB NMS NOAZFP NOC2L NOL12 NOVA1 NPAP1 NPHP1 NPIPA2 NRBF2 NRIP2 NRP2 NRXN2 NSD2 NSF NT5C2 NT5DC2 NUB1 NUDT1 NUDT2 NXN OCM2 ODC1 OGA OLFM4 OPCML OPN1SW OR13D1 OR1A1 OR1J4 OR1K1 OR1N1 OR2L2 OR2T5 OR4D11 OR56A1 OR5AN1 OR6M1 OR8J3 ORAI1 OS9 OSBPL7 OTUB1 OTUB2 OTUD1 OTUD3 OTX2 P2RX3 P3H4 P4HTM PAEP PAPPA2 PARP15 PARP6 PATE3 PATL1 PAXIP1 PCDH10 PCDHA9 PCDHB1 PCDHB2 PCGF5 PCP4 PCSK9 PDE6D PEBP4 PER2 PERM1 PET117 PEX2 PEX5L PFN2 PGLYRP2 PGM5 PHB2 PHF19 PHF23 PHKB PHLDB3 PIAS2 PIGQ PIGS PIGV PIGY PIK3CD PIKFYVE PITRM1 PITX1 PIWIL1 PKD2L2 PLA2G12A PLA2G4A PLAAT2 PLAT PLEKHA4 PLEKHF1 PLEKHG2 PLEKHM2 PLIN4 PLPP6 PLPPR1 PLTP PMF1-BGLAP PMP22 PMS1 PNPLA2 POLD2 POLR1E POLR2J3 POM121L2 POTEI POTEJ POU6F1 PPA2 PPAT PPIAL4F PPIL3 PPM1G PPOX PPP1R14D PPP2R3A PPP2R3B PPP3CA PPP4R4 PRDM1 PRDM2 PROCR PROKR1 PROX2 PRR9 PRRC2B PRSS41 PRSS53 PRXL2A PSAT1 PSCA PSD2 PSMB6 PSMC2 PSMD4 PSMD5 PSMD8 PTGFRN PTGR1 PTGR3 PTHLH PTPRK PTPRU PTS PUS3 PUSL1 PXYLP1 PYCR2 PYGO2 PYM1 QRFPR QSOX1 R3HDM1 R3HDM2 RAB10 RAB11FIP2 RAB22A RAB24 RAB33B RAB35 RAB38 RAB6B RAD50 RAF1 RAG2 RAN RANBP6 RAP2B RASA4B RASAL3 RASGRF1 RASGRF2 RASSF6 RAX RB1 RBBP8NL RBM19 RBM22 RBM33 RBM45 RBMS1 RBMXL2 RBMY1E RBMY1J RBP1 RBSN RECQL5 RELL1 RETN RFLNB RFT1 RGPD8 RGS16 RHEX RHOV RIN3 RMND1 RNASE6 RNASEL RNF224 RNF5 RNF8 ROPN1L RPL41 RPS10 RPS28 RPS6KL1 RPUSD4 RRAS RRP8 RSPH6A RSU1 RUMY2 RUMY4 RUNX3 S100PBP SALL2 SAMD12 SART3 SAXO1 SCN1B SCN2A SCN3A SEC62 SEC63 SEL1L2 SEMA6A SENP6 SEPSECS SEPTIN11 SERTM1 SF3B3 SFI1 SFN SFT2D1 SFXN3 SGK2 SGPL1 SGTA SH2D6 SH3BGRL3 SH3BP2 SH3BP5 SH3TC2 SHISA4 SHMT1 SHOX2 SIGLEC9 SIL1 SIN3B SLAMF7 SLC15A3 SLC18A2 SLC24A4 SLC26A8 SLC28A2 SLC29A1 SLC2A4RG SLC34A1 SLC35B1 SLC35E2B SLC35F6 SLC38A11 SLC40A1 SLC45A4 SLC5A5 SLC6A9 SLC8A2 SLC9B1 SLC9C2 SLCO1A2 SLCO5A1 SLIT1 SLIT2 SLX4IP SMAD6 SMAGP SMAP1 SMIM13 SMIM17 SMIM19 SMIM29 SMIM7 SMTNL2 SNAPC1 SNCB SNRPB2 SNTN SNX2 SNX22 SNX32 SOCS2 SOHLH2 SORBS1 SORCS1 SORCS3 SOSTDC1 SP1 SPATA2 SPATA31D1 SPC24 SPEM2 SPN SPNS3 SPP1 SPPL2A SPRED2 SPRN SPRYD7 SQOR SRGAP3 SRRT SRSF11 SRSF4 SSH2 ST8SIA6 STAB2 STAM STAU2 STIM2 STK24 STK32C STON1-GTF2A1L STON2 SUB1 SULF2 SULT1E1 SWT1 SYNM SYT3 TADA3 TAF10 TAPBP TARBP2 TARS2 TAS2R19 TBX10 TCAIM TCF7L1 TCP1 TCTN3 TEN1 TENM3 TENM4 TENT5C TERB2 TERF2IP TET3 TEX22 TEX47 TFAM TFCP2L1 TFEB TFIP11 THAP5 THEM4 TICAM1 TJP1 TLCD3B TLE1 TLR2 TLX1 TMBIM4 TMED2 TMED5 TMEFF1 TMEM101 TMEM102 TMEM138 TMEM14B TMEM167A TMEM178B TMEM179 TMEM192 TMEM204 TMEM209 TMEM213 TMEM268 TMEM50B TMEM60 TMEM81 TMEM9B TMPRSS11B TMPRSS4 TMTC2 TNFRSF10C TNFSF8 TNNT1 TOE1 TOGARAM2 TOM1L2 TP53TG3D TPCN1 TPRA1 TRAF2 TRAF4 TRAPPC13 TRAPPC6B TREML2 TRHDE TRIL TRIM16 TRIM47 TRIM61 TRIM66 TRIM7 TRIM71 TRNT1 TRPM5 TRPM7 TRPV3 TSG101 TSLIG3B TSPAN17 TSPAN32 TSPAN33 TSPO TSPY8 TSPYL4 TTBK2 TTC32 TTC39A TTC4 TUBB4A TUBE1 TVP23A TXNDC5 TXNDC9 TYMP TYW1B UBC UBE2D4 UBE2O UBE2R2 UBL7 UGT2B4 ULBP2 UMAD1 UMOD UPF3A UPK2 UQCC1 USB1 USF2 USP1 USP10 USP35 USP36 UTP18 VARS2 VIPR2 VPS36 VWA1 VWCE WBP1L WDR3 WDR55 WDR7 WDR86 WDR97 WFDC9 WNT7B WRNIP1 XRCC4 YDJC YTHDC2 YTHDF3 ZBBX ZBED11 ZBED5 ZBTB38 ZBTB4 ZBTB43 ZCCHC2 ZFAND2B ZFP28 ZFTRAF1 ZG16 ZKSCAN1 ZMYM4 ZNF134 ZNF14 ZNF146 ZNF16 ZNF200 ZNF235 ZNF268 ZNF281 ZNF296 ZNF302 ZNF331 ZNF415 ZNF419 ZNF433 ZNF438 ZNF506 ZNF510 ZNF512B ZNF514 ZNF517 ZNF543 ZNF558 ZNF580 ZNF592 ZNF595 ZNF611 ZNF613 ZNF624 ZNF629 ZNF644 ZNF677 ZNF705G ZNF75A ZNF805 ZNF837 ZNRF2 ZW10

Column: elife-111508-supp5.xlsx-Randomized_Comparison_-_cCRE-LIST_2_n_1451
Genes (1142): AADAT AAR2 AATF ABCC11 ABHD17C ABHD18 ABRAXAS1 ACADS ACAP3 ACBD7 ACSL5 ACSM2B ACSM3 ACTL7A ACTRT2 ACYP2 ADAM15 ADAM17 ADAMTS10 ADAMTS20 ADAR ADCY7 ADGRB1 ADGRF1 ADGRL3 ADORA1 ADORA2B AGAP5 AGAP6 AGPAT1 AIMP1 AKAP10 AKAP8 AKAP8L AKR1B15 AKR1C4 ALAS1 ALDH16A1 ALDH3B2 ALOX12 ALOX15B ALX4 ALYREF AMFR ANAPC7 ANKHD1-EIF4EBP3 ANKMY1 ANKRD18A ANKRD40 ANKRD45 ANKRD60 ANO1 ANXA3 ANXA8L1 AOC2 AP1AR AP3S1 APBB3 APLF APLP1 APOB APOBEC1 APOBEC3D ARFIP1 ARFRP1 ARHGAP22 ARHGAP32 ARHGAP42 ARHGEF10 ARHGEF33 ARIH1 ARL13B ARL4C ARLN ARPC1A ARPC5 ASAP3 ASL ASMT ATG13 ATL2 ATP10D ATP2B4 ATP5MC3 ATP5PF ATRNL1 ATXN7L2 AVPR1B AZI2 BAK1 BASP1 BBS2 BCAS2 BCL2L14 BCO2 BEST1 BFSP1 BLK BLOC1S4 BPIFA3 BRAT1 BRMS1L BTBD19 BTBD7 BTN2A2 BTNL3 BTRC BZW2 C11orf21 C11orf71 C13orf42 C17orf58 C19orf44 C1R C1orf174 C1orf50 C20orf202 C20orf204 C22orf23 C2CD4D C3orf49 C4BPB C8B C9orf152 C9orf57 C9orf78 CA3 CACNA1A CACNA1G CACNB2 CACNG3 CAGE1 CAMKMT CAPRIN2 CASP1 CATSPERT CBL CC2D2A CCDC122 CCDC169 CCDC38 CCDC82 CCDC88A CCDC97 CCL19 CCL3L1 CCN4 CCND1 CCNE1 CCR1 CCR6 CD164 CD7 CDC25A CDC37L1 CDC42EP3 CDC42EP4 CDC50A CDH16 CDK5RAP2 CDK7 CDKN2C CDKN3 CDRT15 CDYL2 CEACAM7 CECR2 CELF5 CELSR3 CEP128 CEP131 CEP152 CEP70 CEP85L CERCAM CERS6 CES5A CFAP161 CFAP69 CFC1B CGA CHMP4A CHP1 CHSY3 CIBAR1 CILK1 CILP CILP2 CIRBP CKAP5 CKMT1A CKS1B CLDN20 CLDN3 CLDN4 CLEC19A CLEC2B CLGN CLHC1 CLMB CLPTM1L CLRN2 CMC1 CMTM1 CNEP1R1 CNPY1 CNTROB COA8 COG5 COL21A1 COL9A1 COPZ2 COQ2 COX15 COX19 COX7C CPA4 CPEB1 CPM CPNE4 CPQ CPS1 CPTP CRAT CRH CRKL CROCC2 CRP CRPPA CSN2 CST8 CTC1 CTNNBIP1 CTSZ CUEDC2 CXCL1 CXCL11 CXCL9 CYP24A1 CYP26C1 CYP2A6 CYYR1 DACH1 DAD1 DAP DAW1 DCAF16 DCAF5 DCC DCDC1 DDI1 DDIT4L DDO DDX5 DDX55 DDX59 DEFB1 DEFB119 DGAT2 DGUOK DHRS7 DHX57 DIO2 DIO3 DIP2B DIRAS1 DISP2 DLX4 DMAC1 DMP1 DMRT1 DNAH17 DNAJB9 DNAJC25-GNG10 DNM1L DNMT1 DOK5 DOK7 DPH6 DPPA2 DPY30 DR1 DRAM1 DRD4 DSCC1 DUT DUXA DYM DYNC2I2 DYNLL1 DYNLT5 E2F5 EAF1 ECD EDN3 EDRF1 EEF1A2 EFCAB14 EIF2B1 EIF4E1B EIF4E2 ELAVL4 ELOB ELOVL6 ELOVL7 EMCN EME1 EML6 ENDOG ENPP3 EPG5 ERAL1 ERVFRD-1 ESR1 ETNPPL EVPL EXO1 EXOC1 F7 FABP5 FADS2 FAM110D FAM114A1 FAM131A FAM167A FAM168A FAM168B FAM174B FAM216B FAM219A FAM241B FAM24A FAM53A FAM81A FASTKD1 FBXL16 FBXL2 FBXO22 FBXO31 FDX1 FEZ2 FEZF1 FFAR2 FGD2 FGD5 FGF23 FGL1 FIZ1 FJX1 FKBP4 FLCN FLOT2 FNDC8 FOLR2 FOXC1 FOXD2 FOXI1 FRAS1 FRMD3 FSBP FUT4 FXR1 FXYD2 FZD10 FZD8 G3BP2 GAB2 GABRP GAL3ST4 GALNTL5 GAPT GARIN4 GAS2 GATA3 GATAD2A GBP3 GBP7 GCM1 GDPD4 GFRA4 GH2 GHRH GIMAP7 GIT2 GJA5 GK5 GLRB GLTP GNAT1 GOLGA6B GOLGA6L6 GOLGB1 GP1BA GPA33 GPAT4 GPBP1 GPC5 GPCPD1 GPHRB GPLD1 GPN2 GPR27 GPR39 GPR68 GPRC5D GRB14 GRIN1 GRIP1 GRWD1 GTF2H2C GTF2H2C_2 GTF2H5 GTF3C2 GYPB H2AC25 H2BC14 H2BC9 H3C15 HAP1 HARS2 HBE1 HCLS1 HDAC2 HDAC5 HEATR1 HEATR3 HECTD3 HEPACAM2 HERPUD2 HESX1 HHATL HIRA HMGB4 HMGCLL1 HNRNPAB HNRNPUL1 HOOK2 HOXA1 HOXB5 HPCA HPSE HRCT1 HRG HSD17B3 HSD3B2 HSDL2 HSPA13 HSPA8 HSPD1 HSPE1-MOB4 HTR3E HTR6 ICA1L IDI1 IER3IP1 IFI27L1 IFIH1 IFNGR2 IFT27 IGFN1 IGHMBP2 IGIP IGSF6 IKBKB IL10 IL11RA IL15 IL1RAP IL31 IL36A IL9 IMPA2 ING3 INTS8 IQCN IRX1 IRX3 ISCA1 ITGAL ITIH1 ITK ITSN2 JAK2 JAKMIP3 JOSD2 JPT1 KAT5 KAZN KCNA10 KCNA4 KCNIP3 KCNJ5 KCNJ6 KCNK7 KDELR1 KDM1B KHNYN KIAA0319L KIF17 KIF27 KIR2DS3 KLF2 KLF5 KLHL11 KLK13 KLK8 KLRC3 KLRF2 KPNA4 KPNA6 KRT24 KRT26 KRTAP10-12 KRTAP4-4 KRTAP4-6 KRTAP5-3 KXD1 LAMA1 LAMC2 LAMTOR1 LAP3 LARS1 LASP1 LBR LCE1E LCE1F LCE2C LCE3A LCE3D LCK LCMT1 LCN15 LDHAL6A LDHC LEFTY1 LGALS13 LGI2 LGI4 LIF LINS1 LIPA LIPC LIPM LMTK2 LOXL3 LRIG2 LRP11 LRRC25 LRRC27 LRRC36 LRRC8E LRRTM3 LYPD2 LYPD5 LYPLA1 LYRM2 LYSMD1 LYZ MAFK MAP1LC3A MAP2 MAPK8 MARCO MARK2 MARK3 MARS2 MAST1 MBD1 MBD2 MCMDC2 MDM4 MED13L MED7 MED9 METTL2A MINDY2 MIOS MITF MMAA MMP16 MMP2 MMP23B MNX1 MRPL13 MRPL30 MS4A12 MS4A3 MS4A5 MS4A6E MSANTD3-TMEFF1 MSH6 MSMB MT1G MT4 MTCL3 MTMR2 MTRES1 MTREX MTRF1L MTTP MYADM MYBPC1 MYL4 MYLK2 MYO10 MYO1A MYO1F MYO7B MYOC MYOZ1 MYOZ2 MYRF MYT1 MZF1 MZT1 NAPRT NAT16 NDUFA3 NDUFAF3 NDUFB2 NDUFS4 NDUFV2 NEK3 NEK6 NEK8 NEXN NFATC3 NFE2L2 NFKBIE NHLRC2 NIBAN2 NICOL1 NID2 NIT1 NKAIN1 NKD1 NLRP2 NOL7 NOM1 NOP58 NOSIP NPAT NPEPPS NPFFR1 NPHP4 NPIPB11 NPSR1 NPVF NQO1 NR3C2 NR5A1 NRAS NRG3 NRN1L NRXN1 NT5C2 NTMT1 NTN5 NUAK1 NUCKS1 NUDC NUDT4 NUDT7 NUMA1 NUP214 NUP35 NXPE1 NXT1 ODAPH ODF4 OPRM1 OR10A7 OR11H4 OR13C3 OR1L1 OR1N1 OR2A5 OR2C1 OR2G3 OR2M4 OR2T7 OR2Y1 OR4D6 OR4F15 OR4F3 OR4M1 OR52A5 OR52E5 OR52H1 OR52W1 OR5M1 OR5T2 OR6P1 OR7D2 OR9G4 OS9 OSBPL7 OTUB2 OXTR P2RX4 PA2G4 PABPC4 PADI6 PAIP1 PAN2 PAPSS2 PARG PARP12 PAWR PAX6 PAX8 PCDH8 PCDHA12 PCDHB11 PCDHB2 PCDHB8 PCK2 PDE1A PDGFA PDILT PDS5B PET100 PFKFB3 PGA3 PGBD5 PHACTR2 PHF13 PHF23 PHOX2B PIGP PIGX PIK3R1 PIP4K2C PIPOX PIRT PITHD1 PITPNA PITPNB PKP3 PLA2G10 PLA2R1 PLCB3 PLEKHG6 PLEKHH3 PLTP PLXNA4 PLXND1 PML PMM1 PNISR PNMA8A PNMT POMZP3 POPDC3 POU4F1 PPIAL4F PPM1G PPM1N PPP1R16B PPP2CA PPP2R3C PPP3CB PRAMEF13 PRAMEF25 PRAMEF9 PRB1 PRDM12 PRKCI PRKN PRL PRMT8 PROKR2 PRPH PRR21 PRRC2A PRSS38 PRSS53 PSG4 PSMA1 PSMB2 PSMB8 PSMD9 PTGR3 PTMS PTP4A1 PTPN23 PTRH1 PUM2 PWP1 PXMP2 PYCR2 PYGB RAB13 RAB26 RAB5C RAD54B RASA3 RASA4B RASL10A RASSF10 RBM15 RBM17 RBMY1D RBP7 RBPJ RCHY1 RFT1 RGPD8 RGS17 RHBDD1 RHOU RIN3 RNASE10 RNASE6 RNASE7 RNASEH2B RNF114 RNF150 RPGRIP1L RPL14 RPL24 RPL3L RPL6 RPP25 RPS25 RRAD RTL1 RTL6 RUMY3 RXFP3 S100A6 S100A7 SAMD14 SAP30BP SAPCD2 SARM1 SC5D SCAMP4 SCAPER SCARF2 SCCPDH SCG3 SCP2 SDC1 SEC13 SEC16B SEC24B SEC61A2 SELPLG SENP7 SERPINE2 SETD7 SFRP2 SFT2D3 SFXN2 SGCB SGK1 SHBG SHCBP1 SHISA8 SHMT1 SIGLEC6 SIRT5 SLC18A1 SLC19A1 SLC22A1 SLC23A2 SLC24A3 SLC25A29 SLC25A48 SLC28A1 SLC30A2 SLC30A6 SLC33A1 SLC35A4 SLC39A5 SLC41A3 SLC44A1 SLC44A2 SLC5A12 SLC6A9 SLC7A1 SLC9B2 SLFN12 SLPI SLX9 SMAGP SMARCC1 SMC4 SMCP SMIM20 SMIM24 SMIM7 SMLR1 SMNDC1 SNAPC1 SNCA SNED1 SNRPB SNRPD3 SNTB1 SNX30 SOAT2 SP6 SPART SPATA31C2 SPATA6L SPDYE11 SPEF2 SPINK14 SPINK4 SPINK7 SPMIP7 SPRR1B SPTBN1 SSBP4 ST6GALNAC4 ST8SIA4 STAC2 STAR STBD1 STK39 STPG1 STRA6 STRN STX5 STXBP4 SUCLA2 SULT1C4 SUPT5H SUZ12 SYF2 SYNGAP1 SYNPR TACC1 TADA2B TAF10 TAL1 TAP1 TAPBP TARS1 TARS3 TAS2R20 TAT TBC1D12 TBC1D16 TBC1D23 TBC1D28 TBC1D3G TBC1D3L TBC1D4 TBL1XR1 TCAP TCEA1 TCP1 TDRD1 TDRD9 TEAD4 TEFM TEN1 TEP1 TET2 TGIF2-RAB5IF TGIF2LY TH THAP2 THOC3 THOC6 THRB TKT TLE6 TLR9 TM4SF19 TM4SF5 TMCC3 TMED7-TICAM2 TMEFF2 TMEM100 TMEM175 TMEM176A TMEM183A TMEM205 TMEM209 TMEM218 TMEM230 TMEM252 TMEM259 TMEM26 TMEM45A TMEM50A TMEM50B TMEM52B TMEM61 TMIGD2 TNFRSF10B TNFRSF11A TNFRSF1B TNFRSF6B TNNT3 TOMM40L TOR1A TOX4 TP53I13 TPRN TPSAB1 TPTE TPX2 TRAF6 TRDMT1 TREM1 TRIB1 TRIB3 TRIM26 TRIM31 TRIM68 TRIML1 TSFM TSNARE1 TSPAN16 TTC12 TTC19 TTC27 TTC5 TTL TWIST2 TXLNA TXNL4B TYW3 U2AF1L4 UBALD2 UBAP1 UBE2D4 UBE2E1 UBE3C UBFD1 UGT1A9 UGT2A3 UGT3A2 UNC13B UNC5D UQCRC2 UQCRQ URB1 USP10 USP14 USP17L24 USP49 UVRAG UXS1 VARS1 VASH2 VAT1 VCAN VN1R1 VN1R2 VPS13C VPS16 VPS26C VPS28 VSIG2 VSTM4 VTCN1 WARS1 WASHC3 WASHC4 WDCP WDR27 WDR35 WDR41 WDR46 WDR49 WDR55 WDR62 WDR89 WFDC2 WFDC6 WLS WWC2 XCL1 XPC YIPF4 YTHDF2 YY1 ZBBX ZBTB26 ZBTB42 ZBTB7A ZBTB9 ZC3H12C ZCCHC2 ZDHHC22 ZDHHC23 ZKSCAN1 ZNF124 ZNF143 ZNF146 ZNF226 ZNF236 ZNF253 ZNF274 ZNF280D ZNF322 ZNF334 ZNF362 ZNF37A ZNF391 ZNF415 ZNF416 ZNF430 ZNF44 ZNF440 ZNF443 ZNF480 ZNF486 ZNF521 ZNF527 ZNF555 ZNF622 ZNF628 ZNF653 ZNF654 ZNF668 ZNF670 ZNF671 ZNF687 ZNF696 ZNF699 ZNF729 ZNF763 ZNF774 ZNF80 ZNF804A ZNF843 ZNF850 ZNF865 ZNF879 ZNF91 ZSCAN31 ZSWIM3 ZSWIM6 ZWILCH ZYG11A

Column: elife-111508-supp5.xlsx-Randomized_Comparison_-_Combine-List_1_n_2619
Genes (2039): A4GNT AAAS ABAT ABCA1 ABCA12 ABCC3 ABCD4 ABCF1 ABCF3 ABHD12B ABHD13 ABHD14B ABHD18 ABHD3 ABI3 ABI3BP ACACB ACBD4 ACBD7 ACER1 ACER3 ACOT2 ACSM1 ACTR2 ACTR6 ACTRT2 ADAM21 ADAMTS10 ADAMTS19 ADAP2 ADARB1 ADGRA1 ADGRB2 ADGRE3 ADH1C ADISSP ADRA1B ADRA2A ADSS2 AFAP1L2 AFF1 AFF3 AFTPH AGAP5 AGFG1 AGFG2 AGPAT4 AGPAT5 AHSA1 AHSP AIPL1 AIRE AJM1 AK1 AKAP6 AKIRIN1 AKR1D1 ALCAM ALDH1B1 ALDH2 ALDH8A1 ALDOA ALKAL1 ALKBH1 ALOX12B ALOX15 ALPL AMELY AMPD2 ANGEL1 ANGPTL4 ANKMY1 ANKRD33B ANKRD34B ANKRD34C ANKRD35 ANKRD36B ANKRD40 ANKRD42 ANKRD46 ANKRD52 ANKS3 ANLN ANO2 ANO3 ANO5 ANXA4 ANXA9 AP1M1 AP4S1 APCDD1 APCS APOBEC3A_B APOBEC3H APOL4 APRT APTX ARF1 ARFGAP1 ARFGAP2 ARG2 ARHGAP1 ARHGAP10 ARHGAP15 ARHGAP17 ARHGAP18 ARHGAP20 ARHGAP25 ARHGAP5 ARHGEF17 ARHGEF33 ARHGEF39 ARK2C ARL10 ARL17B ARL4C ARL4D ARL8B ARMH2 ARMH4 ARPC2 ARPC5L ARPP19 ARRB2 ART1 ART4 ASB2 ASCC1 ASCL2 ASCL5 ASTL ASXL2 ATAD3C ATE1 ATG2A ATP10A ATP13A4 ATP5MC1 ATP5MK ATP5PD ATP6V1B2 ATP9B ATPSCKMT AVIL AZU1 B3GALT6 B3GAT1 B3GAT2 B4GAT1 BACE2 BAGE5 BBC3 BBS12 BCAN BCAT2 BCKDHA BCL2L1 BCL2L11 BCL2L12 BCL2L2-PABPN1 BCL6B BCO2 BCS1L BEST1 BET1 BHLHA15 BID BLTP1 BMPR2 BNC1 BNIP1 BORCS8-MEF2B BPI BPIFA2 BPNT2 BRAT1 BRI3 BRINP2 BTBD10 BTBD16 BTBD19 BTBD7 BUB1B BUD13 BZW2 C10orf71 C12orf56 C14orf132 C14orf93 C15orf61 C16orf86 C16orf89 C17orf100 C17orf75 C18orf63 C19orf81 C1D C1QTNF3 C1orf210 C1orf53 C1orf56 C1orf74 C20orf144 C22orf42 C2orf81 C3orf18 C4A C4B C4orf46 C5AR1 C6orf58 C8orf76 CA11 CABP7 CACNA1H CACNA2D2 CACNB1 CACNG1 CACNG2 CACNG7 CAD CALCB CALML6 CALN1 CALY CAPN11 CAPSL CARD19 CARD6 CARMIL3 CASD1 CASP4 CASP5 CAT CATSPERQ CATSPERT CAVIN1 CAVIN3 CBARP CBLC CBLN3 CBR4 CBX3 CCBE1 CCDC106 CCDC117 CCDC126 CCDC13 CCDC144A CCDC149 CCDC157 CCDC17 CCDC178 CCDC182 CCDC183 CCDC198 CCDC54 CCDC59 CCDC61 CCDC80 CCDC88B CCL18 CCL3 CCNE1 CCNG1 CCNG2 CCNY CCR9 CCRL2 CCT3 CCT6A CD101 CD19 CD2 CD200R1 CD2BP2 CD300E CD300LB CD302 CD3G CD47 CD58 CD6 CD86 CDADC1 CDC14A CDC14C CDC23 CDC27 CDC37 CDC40 CDCA7L CDCP2 CDH15 CDH20 CDH9 CDK12 CDK2 CDK20 CDK2AP1 CDK5R2 CDK7 CDKN1C CDKN2D CDRT4 CDX1 CEACAM20 CELF2 CELF3 CELSR3 CENPV CEP162 CEP295NL CEP350 CEP43 CEP70 CEP83 CEP85 CERK CERS6 CES2 CFAP206 CFAP36 CFAP70 CFAP74 CFAP91 CFDP1 CFLAR CHAF1B CHD1 CHD2 CHD4 CHD6 CHEK2 CHERP CHID1 CHKA CHMP1B CHMP2A CHMP3 CHORDC1 CHP1 CHRNA7 CHRND CHST10 CIDEA CILP2 CIMIP1 CINP CISH CIT CKAP5 CKB CLASRP CLCNKA CLDN3 CLEC20A CLEC4D CLEC4M CLK3 CMKLR2 CMTM3 CNGA4 CNKSR1 CNKSR3 CNNM3 CNNM4 CNOT1 CNOT10 CNOT6L CNPPD1 CNTNAP2 COA1 COG7 COL13A1 COL9A1 COLEC12 COLQ COMMD1 COPB1 COPRS COPS8 COTL1 COX5A COX8C CP CPEB1 CPTP CREB5 CREBRF CRELD1 CRIP2 CRPPA CRYBG2 CRYGS CSE1L CSN1S1 CSNK1A1 CSNK1A1L CSPG4 CSRNP2 CST2 CSTB CSTF2T CSTF3 CTAGE8 CTDP1 CTDSP1 CTRB1 CTSZ CTTNBP2 CUL4A CUL7 CUX2 CWC15 CXCR1 CYB5A CYB5B CYLD CYP1B1 CYP39A1 CYP3A4 CYP4F2 CYS1 CZIB DAAM1 DAOA DAPP1 DAZAP1 DCAF1 DCAF5 DCLK2 DCP1B DCP2 DDR1 DDT DDX17 DDX18 DDX23 DDX24 DDX31 DECR2 DEDD2 DEFB104A DEFB107A DEFB114 DELE1 DENND2C DENND4A DGAT2 DHFR DHRS2 DHX16 DHX30 DHX32 DHX33 DIP2B DIPK2A DIS3 DLG4 DLGAP4 DLX4 DMAC2L DMBX1 DNAH10 DNAH17 DNAH6 DNAI2 DNAJB14 DNAJB9 DNAJC5 DNAJC6 DNASE1 DNM1 DOCK3 DOCK6 DOT1L DPM2 DPP6 DPYD DRAM1 DRD4 DRICH1 DSN1 DSTYK DTX2 DTX3 DUSP10 DUSP29 DUSP3 DVL3 DYNC2I1 DYNLT2 DYRK1A E2F1 EBNA1BP2 ECE2 EEF1D EEFSEC EFEMP1 EFNA1 EFNA5 EGF EHD2 EHD3 EID2B EIF1 EIF2AK1 EIF3M EIF5A EIPR1 ELANE ELFN1 ELK4 ELL EMC2 EME1 EML2 EML4 ENC1 ENDOG ENKUR ENO2 ENTPD2 ENTPD4 ENTPD6 ENTREP1 EP400 EPB41 EPB41L5 EPHX2 EPN3 EPS8L3 EPYC ERCC3 ERCC8 ERFE ERG28 ERICH2 ERMN ERP44 ERRFI1 ERVW-1 ESAM ESPL1 ESPN ESR1 ETAA1 EVA1B EVPL EVX1 EXO5 EYA3 F2RL3 F3 FAIM2 FAM110B FAM110C FAM153A FAM162A FAM171B FAM174A FAM184B FAM186A FAM187B FAM194C FAM204A FAM209A FAM220A FAM227B FAM241A FAM3B FAM50B FAM89B FARP2 FBH1 FBLN2 FBLN5 FBXL19 FBXL8 FBXO15 FBXO28 FBXO34 FBXO8 FCER2 FCGBP FCGR1A FCGRT FCN1 FCRL2 FCSK FDX2 FEM1B FER1L5 FERMT1 FERMT2 FFAR1 FGF14 FGFBP1 FGFR4 FIG4 FIGN FIZ1 FLI1 FLII FLNC FN1 FNIP1 FOLR1 FOSL1 FOXC1 FOXI1 FOXJ3 FPR3 FRA10AC1 FRG1 FRMD1 FRZB FSD1 FSD2 FUBP1 FUT6 FUT7 FUZ FXR1 FXYD3 FZD1 FZD5 GAB4 GABARAPL2 GABRA1 GABRP GADD45B GAGE2D GAGE5 GAGE8 GALM GALNT12 GALNT17 GALNT8 GARIN6 GATAD1 GATAD2A GATAD2B GBGT1 GBP4 GCC1 GCN1 GDF6 GDF7 GFM2 GFUS GGT6 GH1 GHITM GHR GIPC3 GJA10 GJC2 GLB1 GLB1L GLDC GLI2 GLIS2 GLMP GLO1 GLRX3 GLRX5 GLS GLYATL1 GLYATL3 GLYR1 GMIP GNB1 GNG3 GNMT GOLGA6L10 GOLGA6L22 GOLGA8A GOLGA8O GOLIM4 GON7 GPATCH2 GPATCH8 GPC5 GPN2 GPR156 GPR158 GPR20 GPR35 GPR37 GPR37L1 GPR45 GPR6 GPR63 GRHL1 GRID2IP GRK2 GRK6 GRPEL2 GRTP1 GSAP GSTM1 GSTO1 GSTP1 GTSF1 GUCA2B GUCY1B1 GZMH GZMK H1-10 H1-7 H2AC1 H2AC13 H2AC20 H3C7 H4C8 HACD4 HAGH HAGHL HAPLN1 HAPLN4 HBA2 HCN4 HDAC7 HDHD2 HEBP2 HENMT1 HERC1 HES7 HEY2 HHIPL1 HIBCH HIGD1C HIGD2B HINT2 HIPK4 HK2 HLA-B HLA-DRB4 HLA-DRB5 HMCN1 HMGB2 HMGN1 HMGXB4 HMMR HMSD HMX1 HNF4A HNRNPA0 HOMER2 HOMEZ HOXA6 HOXA7 HOXC5 HPD HPS3 HPS4 HROB HSD11B2 HSP90B1 HSPA12A HTR3E HTRA1 HYAL4 IBA57 IDH3B IDO2 IER2 IFI44 IFIT2 IFITM1 IFNA10 IFNA2 IFNA8 IFNGR2 IFT22 IGF2BP3 IGH IGL IKBKE IL17RB IL17RC IL17REL IL20RB IL5RA IL7 INAVA INIP INPP1 INPP4A INS INTS10 INTS8 IPO4 IQCB1 IQCF2 IQCK IQSEC1 IRAK1BP1 IREB2 IRGQ ISL1 ISLR ISY1 ITGA3 ITGB6 ITIH3 ITLN2 ITPRIPL1 JADE2 JAM3 JARID2 JOSD2 JPT1 JUND KALRN KANSL1 KAT6B KAT8 KATNAL2 KAZALD1 KCNA1 KCNA7 KCNC1 KCND3 KCNE1 KCNE3 KCNH8 KCNIP2 KCNJ10 KCNJ18 KCNJ2 KCNJ6 KCNJ9 KCNK10 KCNK18 KCNK3 KCNMA1 KCNN4 KCNU1 KCTD12 KCTD6 KDELR1 KDM1A KHDC1L KHDC3L KHNYN KHSRP KIAA0513 KIAA0753 KIAA1217 KIAA1549 KIF1C KIF20A KIF23 KIF26B KIFC2 KIN KIZ KLF11 KLF2 KLHL11 KLHL38 KLHL8 KLRG2 KMT5B KNDC1 KRAS KREMEN1 KREMEN2 KRT14 KRT15 KRT16 KRT17 KRT19 KRT26 KRT7 KRT73 KRT83 KRTAP1-1 KRTAP1-3 KRTAP12-4 KRTAP16-1 KRTAP17-1 KRTAP19-8 KRTAP21-2 KRTAP21-3 KRTAP22-1 KRTAP25-1 KRTAP4-1 KRTAP4-11 KRTAP4-7 KRTAP5-5 KRTAP5-6 KRTAP5-8 KRTCAP3 KXD1 L3MBTL2 LALBA LAMP1 LAMTOR4 LBX1 LBX2 LCA5 LCE2B LCLAT1 LCT LDB1 LDLRAD4 LEPROTL1 LEUTX LGALS9 LHFPL3 LHFPL6 LHX3 LHX5 LILRB4 LIMS2 LIN52 LIN54 LLPH LMF1 LONP1 LOXL3 LPA LPAR2 LPAR3 LPAR6 LRATD1 LRCOL1 LRIF1 LRIT2 LRP4 LRRC14B LRRC17 LRRC18 LRRC3 LRRC34 LRRC41 LRRC42 LRRC59 LRRN4 LSM5 LTO1 LUC7L3 LVRN LY6G6C LY6K LY75-CD302 LYN LYPD3 LYRM1 LYRM4 LYZL2 MAB21L4 MACIR MADCAM1 MAF1 MAG MAGEF1 MAJIN MALSU1 MAN2B2 MANEA MAP1B MAP2 MAPK8 MAPK8IP1 MARCKSL1 MAT1A MATN3 MATN4 MAZ MBLAC1 MCAT MCCC1 MCHR2 MCIDAS MCM10 MCM8 MCRIP2 MCTP2 MDFIC MDM4 MED11 MED26 MED30 MEF2D MEIG1 MEIKIN MESD MESP1 MET METTL14 METTL27 MEX3D MFN1 MFSD8 MGAT5 MGST2 MGST3 MICALL1 MICOS13 MIDN MINDY2 MINPP1 MITD1 MKLN1 MKRN2OS MLNR MLYCD MMP14 MMP20 MMP27 MMP7 MMRN1 MMRN2 MN1 MNT MOCS2 MOG MOGAT1 MORC3 MOV10L1 MPHOSPH10 MPIG6B MPO MPP4 MPST MPV17L MPV17L2 MRAS MRM1 MRPL11 MRPL17 MRPL4 MRPL45 MRPL46 MRPL52 MRPS10 MRPS18C MRPS22 MRPS24 MRPS25 MRPS27 MS4A1 MS4A15 MS4A5 MSC MSH6 MSMB MSX2 MT1X MTARC1 MTBP MTCL2 MTCL3 MTG1 MTG2 MTHFD1 MTHFD1L MTHFD2L MTHFS MTMR4 MTR MTURN MUC5B MUCL1 MUS81 MUSTN1 MXRA8 MYBPC2 MYC MYCBP2 MYH3 MYL3 MYO1B MYO1F MYO1G MYOZ2 MYRF MYT1L NAA11 NACA2 NADK2 NAPA NAPG NARS1 NAXE NBEAL1 NBPF8 NCAPD3 NCAPH2 NCEH1 NCOA2 NCOR1 NCR1 NCSTN NDNF NDST3 NDUFA9 NDUFB3 NDUFB4 NDUFS6 NEBL NECAB1 NECTIN4 NEDD8-MDP1 NEGR1 NEK1 NEK9 NEURL2 NEUROD1 NFAM1 NFATC1 NFIB NFYC NGF NHLRC3 NIN NKAIN2 NKTR NKX1-2 NKX2-8 NKX6-2 NMBR NME1-NME2 NOD2 NOL11 NOL9 NOP9 NOSIP NOTCH1 NOTCH4 NOVA1 NOXO1 NPFFR1 NPIPB3 NPNT NPRL2 NPS NPTXR NPY4R NR1D1 NR1H2 NR2C1 NR2F2 NR5A1 NRBP2 NRIP1 NRIP3 NRSN1 NSMCE2 NSMF NTMT1 NTN3 NTNG1 NTRK1 NTRK2 NUAK2 NUB1 NUDT21 NUFIP2 NUMA1 NUP210 NUP50 NUP58 NUS1 NXF1 NXPH2 NXPH3 NYAP1 NYNRIN OAS2 OAZ2 OCA2 ODF2L OPN3 OPN4 OPTN OR10A5 OR10G8 OR13A1 OR13C4 OR13D1 OR1E2 OR1N2 OR2A12 OR2AE1 OR2L5 OR2T1 OR4B1 OR4C6 OR4F16 OR4F6 OR4M1 OR4Q3 OR51I1 OR51L1 OR5AC2 OR5M8 OR6C4 OR6C74 OR8I2 OR8U1 OR9Q2 OSBPL11 OSBPL2 OSBPL3 OSBPL5 OSTF1 OSTN OXTR P3H2 PACRGL PAK1 PALM3 PAN2 PANX2 PAPOLB PAPSS1 PARD3 PARD6G PARN PARP2 PARP8 PBLD PBOV1 PCBP3 PCCB PCDH10 PCDH20 PCDHA1 PCDHGA11 PCDHGA3 PCDHGB6 PCMTD1 PCNT PCNX1 PCNX3 PCSK2 PDCD6IP PDCD7 PDE1B PDE2A PDE4A PDE4B PDE4D PDE4DIP PDK2 PDK4 PDLIM2 PDLIM7 PDP2 PDSS2 PDXDC1 PDZD8 PEAR1 PEX11A PEX11B PEX12 PEX5L PFDN4 PFDN5 PFKFB3 PFKFB4 PFKM PFN2 PGA4 PGA5 PGBD5 PGM2L1 PHACTR3 PHB2 PHF13 PHKG1 PHOSPHO1 PHPT1 PIAS1 PID1 PIK3C2B PIK3C2G PIK3CB PIMREG PIP4K2A PJA2 PKD1L3 PKIB PLA2G12A PLA2G1B PLA2G2C PLA2G4C PLA2G4E PLA2G7 PLAC8L1 PLAGL1 PLBD1 PLCH1 PLCXD3 PLD3 PLEKHA6 PLEKHA8 PLEKHG7 PLOD2 PLOD3 PLTP PMCH PMPCA PNISR PODXL2 POLA2 POLD1 POLR2D POLR3B POPDC1 POPDC2 POTEB2 POTEF POU3F3 POU4F2 POU4F3 PPAN-P2RY11 PPARD PPDPF PPFIA2 PPIAL4A PPIAL4C PPIH PPIL6 PPM1E PPP1R13L PPP1R3G PPP1R7 PPP1R8 PPP2R5C PRAMEF11 PRAMEF9 PRB1 PRB2 PRDM10 PRDM11 PRDM15 PRDM6 PRDM9 PRDX2 PRDX3 PREX1 PRIMA1 PRKAB1 PRKAR2A PRKCE PRKDC PRM2 PROB1 PROK2 PROSER2 PROZ PRPF38A PRPF38B PRPF4 PRR23C PRR30 PRR7 PRRG2 PRSS16 PRSS27 PRSS51 PSG11 PSMA3 PSMB3 PSMB6 PSMD12 PSRC1 PSTK PTCHD3 PTDSS1 PTGER1 PTGER3 PTGFRN PTGR3 PTHLH PTPN14 PTPN2 PTPN20 PTPN9 PTPRE PTPRF PTRHD1 PTTG2 PUSL1 PVR PXT1 PYGM RAB17 RAB19 RAB30 RAB38 RAB3A RAB3C RAB7A RAB8A RABAC1 RABL6 RAD21L1 RAD9B RAE1 RAET1G RAMP3 RANBP2 RANBP3 RANBP9 RAP1B RAP1GAP RAPGEF2 RARA RASEF RASL10A RASSF7 RBAK-RBAKDN RBCK1 RBM11 RBM39 RBMS2 RBMXL2 RBPMS RBPMS2 RC3H2 RCCD1 RCHY1 RCN3 RCOR1 RCSD1 RDH11 RDH12 REC8 RECK RER1 RESP18 RETREG1 RFC5 RFFL RFLNB RFTN2 RFX1 RFX8 RFXAP RGR RGS19 RGS7BP RGS9BP RHBDL3 RHEB RHOB RHOT2 RHPN1 RIDA RIMKLB RIOK3 RIPK3 RIPK4 RMDN2 RNASE12 RNASE9 RNASET2 RNF121 RNF123 RNF151 RNF152 RNF175 RNF182 RNF223 RNF4 RNF6 RNF8 ROPN1L RORA RPIA RPL12 RPL13 RPL23 RPL24 RPL39L RPP25L RPRM RPS10-NUDT3 RPS11 RPS21 RPS26 RPS27A RPS29 RPS6 RPS6KL1 RPTOR RPUSD3 RRAGA RRAGD RRAS RREB1 RSAD1 RSAD2 RSBN1 RSPRY1 RTCA RTL1 RTL10 RUBCN RUFY3 RUMY3 RUVBL2 RXRA S100A2 S1PR4 SAC3D1 SACK1C SACS SALL2 SALL4 SAMD10 SAP25 SAR1A SART1 SAT2 SAXO6 SCAF1 SCAF8 SCAMP4 SCARA3 SCCPDH SCG5 SCIMP SCMH1 SCML4 SCN2B SCNN1A SCP2D1 SCRN1 SDAD1 SDR42E1 SDSL SEC11A SEC61B SECISBP2 SEL1L2 SEL1L3 SELENOH SENP1 SEPTIN1 SEPTIN11 SERPINA11 SERPINA3 SERPINB8 SERPINF1 SETD2 SETD3 SETD5 SEZ6L SF3A1 SF3B2 SFRP2 SFSWAP SFXN4 SGCZ SGK1 SGTA SGTB SH2D3A SH2D5 SH3PXD2B SH3TC2 SHCBP1 SHCBP1L SHISA2 SIAH2 SIL1 SIN3B SIRT4 SIX1 SKIC2 SKIL SKOR1 SLC10A7 SLC16A4 SLC1A6 SLC22A14 SLC22A8 SLC24A1 SLC25A11 SLC25A15 SLC25A21 SLC25A22 SLC25A32 SLC25A33 SLC25A46 SLC29A1 SLC2A4 SLC30A3 SLC35F2 SLC36A1 SLC38A10 SLC38A11 SLC38A8 SLC39A1 SLC45A2 SLC47A2 SLC49A3 SLC5A10 SLC60A2 SLC61A1 SLC6A3 SLC7A11 SLC7A6OS SLC7A7 SLCO4A1 SLIT2 SLX1A SLX4IP SMAD5 SMAD9 SMC6 SMCO1 SMIM15 SMIM17 SMIM31 SMOC1 SMOC2 SMYD3 SNAPC1 SNAPC4 SNRK SNRPA1 SNRPD2 SNW1 SNX11 SNX14 SNX27 SNX30 SOCS1 SOS1 SOX10 SP6 SP8 SPAG7 SPAST SPATA13 SPATA31D1 SPATS2 SPCS2 SPDL1 SPDYC SPEF1 SPEM2 SPG21 SPICE1 SPIDR SPINT2 SPMAP2L SPPL3 SPR SPRED2 SPRYD4 SPTSSA SPZ1 SQLE SRCAP SRD5A2 SREK1 SRF SRSF10 SRSF6 SRSF8 SS18L2 SST SSX2IP ST3GAL4 ST6GAL1 STAC2 STARD4 STARD5 STH STK10 STK17A STK40 STMP1 STRADB STX11 STXBP2 STXBP4 SULT1A3 SUPT6H SYBU SYCE1 SYNM SYPL1 SYPL2 SYS1 SYT1 SYT15 SYT6 SZRD1 SZT2 TAB1 TACC2 TACO1 TAMM41 TARS2 TAS1R2 TAS2R14 TAS2R19 TAS2R40 TAS2R42 TAS2R45 TAS2R5 TASOR TATDN1 TBC1D10C TBC1D22B TBC1D30 TBC1D5 TBC1D7 TBCD TBX21 TCEA3 TCERG1L TCF24 TCF25 TCHH TDRD10 TECTA TEDC2 TEKT3 TEPSIN TET3 TEX10 TEX19 TEX2 TEX264 TFAM TFAP2C TFB1M TGFBR3 TGM6 TH THAP12 THAP3 THEM5 THNSL1 THRAP3 THRB THTPA THUMPD2 TIAM1 TIGIT TINF2 TLE2 TLK1 TLR6 TM4SF4 TMEFF2 TMEM106B TMEM131 TMEM147 TMEM14B TMEM156 TMEM17 TMEM190 TMEM202 TMEM213 TMEM239 TMEM248 TMEM263 TMEM267 TMEM51 TMEM52 TMEM52B TMEM67 TMEM74 TMEM89 TMEM8B TMEM98 TMPRSS12 TMPRSS3 TMPRSS4 TMPRSS6 TMUB2 TMX3 TNFAIP2 TNFRSF12A TNFRSF13B TNFRSF8 TNFSF11 TNFSF12-TNFSF13 TNNI2 TNRC6C TOM1L2 TOMM34 TOMM6 TONSL TOR1AIP1 TOR1AIP2 TP53 TP53INP1 TP53TG3C TP53TG3F TPD52L2 TPGS1 TPM1 TPMT TPR TRADD TRAF3IP3 TRDMT1 TRH TRHDE TRIB2 TRIB3 TRIM10 TRIM15 TRIM23 TRIM34 TRIM36 TRIM38 TRIM49 TRIM71 TRIM9 TRIP11 TRMT44 TRNP1 TRNT1 TRPA1 TRPM8 TRPS1 TRPV1 TRPV4 TRUB2 TSKS TSLP TSPAN19 TSPAN33 TTC19 TTC21B TTLL1 TTYH2 TUBA1B TUBA3D TUBA4B TUBB2A TUBB3 TUBGCP3 TULP4 TVP23B TXLNA TXNDC17 TYSND1 U2AF1 U2AF2 U2SURP UBA7 UBASH3A UBE2B UBE2E1 UBE2G1 UBE2S UBE2W UBLCP1 UBR5 UBTF UBXN10 UBXN2A UBXN2B UCHL5 UCK1 UFD1 UFM1 UGGT2 UGT1A3 UGT2A1 UGT2A2 UGT2B7 UNC119 UNC5CL UNK UPF1 UPF3A UQCR10 UQCRFS1 URB1 URI1 USF2 USP17L1 USP17L13 USP17L2 USP17L3 USP35 USP6 USP7 USPL1 UTP18 UTP23 VASH2 VAX1 VEPH1 VGF VGLL3 VILL VIM VIP VPS36 VPS45 VRTN VSIG8 VSIR VSTM1 VWA2 VWA5B1 VWC2L WARS1 WASHC4 WASL WBP1L WDFY3 WDHD1 WDR27 WDR73 WDR74 WDR91 WDTC1 WFDC11 WIF1 WNT11 WNT16 WNT7A WNT8B WRN WWP2 WWTR1 XKR3 XKR9 XPO7 XTBD1 YAF2 YARS2 YDJC YEATS4 YIPF3 YIPF5 YIPF7 YPEL4 YTHDC1 YY1 ZAP70 ZAR1 ZBED6 ZBTB11 ZBTB12 ZBTB16 ZBTB26 ZBTB39 ZC3H15 ZDHHC22 ZFC3H1 ZFP91 ZFTRAF1 ZFYVE16 ZFYVE21 ZG16 ZGRF1 ZKSCAN3 ZMYND15 ZNF10 ZNF106 ZNF107 ZNF117 ZNF155 ZNF175 ZNF180 ZNF20 ZNF205 ZNF207 ZNF212 ZNF219 ZNF224 ZNF267 ZNF281 ZNF30 ZNF331 ZNF334 ZNF367 ZNF45 ZNF451 ZNF473 ZNF486 ZNF487 ZNF490 ZNF493 ZNF501 ZNF503 ZNF524 ZNF525 ZNF530 ZNF536 ZNF540 ZNF543 ZNF554 ZNF568 ZNF569 ZNF571 ZNF573 ZNF574 ZNF576 ZNF581 ZNF586 ZNF610 ZNF616 ZNF618 ZNF619 ZNF638 ZNF665 ZNF669 ZNF681 ZNF688 ZNF697 ZNF699 ZNF717 ZNF721 ZNF740 ZNF768 ZNF778 ZNF780B ZNF786 ZNF814 ZNF816 ZNF852 ZNF880 ZNF888 ZNG1A ZSCAN2 ZSWIM8 ZWINT
